Paper: PMC9961840
Gene lists read by software from the paper's tables and supplementary files (Rummagene). Names were converted to human gene symbols, whatever the organism studied; row order is not kept.

Column: pharmaceutics-15-00479.nxml--Gene_Symbol
Caption: were used as internal controls for normalization. The primer sequences used are listed in **Table 2**  Primer sequences used for qPCR analysisVEGFKDR/VEGFR-2MMP-9FAKPDGFFGF-2eNOSGAPDH
Genes (6): VEGFA PTK2 GAPDH NOS3 FGF2 MMP9
